Paper: PMC12670424
Source: Rummagene, which extracts columns of genes from supplementary tables. Genes are given as human symbols even where the study used another organism, and not in the table's order.

Column: jm5c01911.nxml-1-target
Genes (5): AR, JAK2, LRG1, BRD4, TYR
